Paper: PMC12752622
Source: Rummagene, which extracts columns of genes from supplementary tables. Genes are given as human symbols even where the study used another organism, and not in the table's order.

Column: ADVS-12-e06565-s002.xlsx-Table_S3-Table_S3_List_of_CH_mutations_identified_in_previous_study
Genes (203): CALR NRAS FOXP1 TSC1 CD79A PAK5 MED12 FGFR1 TSHR NCOA3 NBN HNF1A RRAGC FGFR3 RAD54L CSF1R MET TBX3 AKT2 CARM1 CXCR4 ANKRD11 ARID1A CDKN1B ATR PIK3C3 KDM6A TP63 SDHA EZH2 POLD1 ETV6 MRE11 NTRK2 FAT1 NTRK1 ZRSR2 BCL6 RBM10 RAD50 STK11 ROS1 NSD1 SMARCA4 BRD4 DNMT3A MGA ZFHX3 INPPL1 IL7R ATM DICER1 ALK PGR KMT2C KRAS POLE RAD21 LATS2 KDR KMT2A DNMT1 CUL3 PIK3CD JAK2 SPRED1 SRSF2 JAK3 ASXL2 AURKA FGFR2 VEGFA EGFL7 BCOR CBFB TP53 H3-4 HLA-B H3-3B PTPN11 ERF FUBP1 REL PDGFRA H1-2 CCNQ PIK3R1 ELOC NOTCH3 PDCD1 AR ATRX ASXL1 RXRA RIT1 ESR1 EP300 WT1 SF3B1 PTEN CTCF CDH1 ETV1 ARID2 SETD2 CBL STAG2 DOT1L ARID5B FGFR4 RUNX1 AGO2 NSD2 IDH1 ERBB3 BAP1 PAK1 MPL FOXO1 MDC1 TNFRSF14 ERCC5 MDM2 SH2B3 YES1 NF1 NTRK3 FLT4 MEF2B AXL BIRC3 PIM1 PLCG2 MDM4 LATS1 CARD11 TCF3 MST1R H3C10 ALOX12B CRLF2 PAX5 RICTOR ARID1B DNMT3B PIK3C2G IKZF1 NCOR1 PDGFRB ERCC2 PTPRD GNAS FGF3 MYOD1 FLT3 FLCN U2AF1 TET2 EGFR BLM STAT5A NOTCH4 BRCA1 BRCA2 FLT1 RECQL4 IRS2 MSH6 AXIN2 MAP3K1 PTCH1 KMT2D TSC2 NOTCH1 H3-5 BRIP1 IRS1 APC STAT3 CCND3 MYD88 ABL1 GNA11 KDM5C PPM1D GRIN2A CDC73 DUSP4 CCND2 BTK MITF IDH2 TET1 EED TERT PBRM1 MST1 PIK3CA CHEK2 IGF1 CTNNB1 CCND1 SHQ1

Column: ADVS-12-e06565-s002.xlsx-Table_S8-Table_S8_The_significant_altered_driver_mutations_between_ctDNA_positive_and_ctDNA_negative_group_in_baseline
Genes (8): PTEN TP53 LRP1B NFE2L2 KMT2D KEAP1 NOTCH1 CSMD3

Column: ADVS-12-e06565-s002.xlsx-Table_S10_520_gene_list-Table_S10_520_panel_gene_list
Genes (44): BCL2L2 ERCC1 BRD4 INPP4B STAT5A NOTCH4 BLM SMARCA4 KDM5C HRAS IDH2 ANKRD11 KLF4 FGF12 DNAJB1 PARP4 EPHA5 PDGFRB ELOC ATF1 SPTA1 IKZF1 NTHL1 EED PAK3 PIK3R1 BARD1 ERRFI1 RUNX1 ABL1 AXIN1 PIK3C2G SOX10 ARID1A SYK H3C13 BTG1 PMAIP1 FANCD2 SDHC FANCM JAK1 SHQ1 AKT1

Column: ADVS-12-e06565-s002.xlsx-Table_S10_520_gene_list-Unnamed_1
Genes (43): CRBN GPS2 GID4 RECQL4 NCOA3 NFE2L2 PREX2 RAF1 GALNT12 GSTT1 H3C4 MSH3 ZNRF3 VEGFA TNFSF11 CTCF MAPK1 TRAF7 CCND1 PTPRT CUL4B PTCH1 RIT1 FLCN RAD51 BTK FGF7 CHD4 DCUN1D1 YAP1 FOXO1 MAP2K1 CDK6 DICER1 HDAC4 TGFBR2 MITF TENT5C MDM4 MYC POM121L12 CD79A WRN

Column: ADVS-12-e06565-s002.xlsx-Table_S10_520_gene_list-Unnamed_2
Genes (44): SOCS1 ERG AMER1 PAK1 SUZ12 FGF23 IKBKE STAT4 ERBB4 NOTCH3 ASXL2 PIK3CG FGF4 EIF4E PARP3 KIT INPP4A ADGRA2 PLK2 HOXB13 SMAD4 E2F3 IRS2 EPHA3 LATS1 DIS3 ARFRP1 FANCC RPTOR SH2D1A SDHB H3C14 FCGR2B AURKB SPOP PIK3C2B NSD1 BCL2L11 FANCL IDH1 KDM5A BIRC3 BAP1 PDGFRA

Column: ADVS-12-e06565-s002.xlsx-Table_S10_520_gene_list-Unnamed_3
Genes (44): GSTM1 TNFRSF14 XRCC3 H3C2 MGA PRSS8 COP1 CD276 POLE CSF3R GATA6 U2AF1 H3C11 CHD2 RICTOR MAP3K14 TCF7L2 H3C8 CCN6 FGF6 PRDM1 GNAS PTPRS TGFBR1 MSH2 NBN NF2 CUL4A RAD50 MDM2 CDKN2A CBL ZNF703 FOXL2 GABRA6 BRCA1 RBM10 RAD54L FH TRAF2 CDK4 HDAC2 MUTYH MALT1

Column: ADVS-12-e06565-s002.xlsx-Table_S10_520_gene_list-Unnamed_4
Genes (43): PDCD1LG2 NUP93 STAT3 FANCA ERCC5 BCL2L1 PHOX2B H3C12 RPS6KB2 NRG1 BCR AURKA BACH1 PARP2 EPHA2 HNF1B PIK3CD SMAD3 SUFU SDHAF2 KMT2D DOT1L SH2B3 ARAF INHBA FANCI PLCG2 FBXW7 ID3 EIF4A2 ACVR1B ASXL1 BRIP1 SNCAIP KAT6A SPEN CYP17A1 KEL IRS1 ERBB3 ALOX12B IGF2 NOTCH2

Column: ADVS-12-e06565-s002.xlsx-Table_S10_520_gene_list-Unnamed_5
Genes (43): MAP3K13 GSK3B TNFAIP3 MDC1 ZNF217 VTCN1 MET GATA4 MRE11 CIC FGF14 MYOD1 TSHR CDKN1C GNAQ H3C1 FOXA1 TET2 POLD1 RHOA MAGI2 RAD52 PTPRD XRCC2 CD274 TP63 RB1 DDR2 CHD1 RAD21 FYN FGFR4 PRKN CBFB BMPR1A HDAC1 NF1 CUL3 MTOR TCF3 CDK12 CSF1R PPP6C

Column: ADVS-12-e06565-s002.xlsx-Table_S10_520_gene_list-Unnamed_6
Genes (43): DNMT3B KMT2C ALK HNF1A H3C6 ACVR1 FGF3 SF3B1 ATRX INHA FAT3 PIK3CB SMO EPCAM JUN SOX9 PARP1 BCORL1 FANCG ERBB2 IRF4 ERCC4 STAG2 PDCD1 EIF1AX AR B2M ICOSLG ARID5B RPS6KA4 NRAS PGR KEAP1 STK40 CXCR4 IGF1R EZH2 PIM1 NOTCH1 BCL2 SMAD2 NTRK3 SDHA

Column: ADVS-12-e06565-s002.xlsx-Table_S10_520_gene_list-Unnamed_7
Genes (43): CRLF2 NKX3-1 FGFR3 FLT4 TSC2 TET1 ZFHX3 CENPA MEN1 MAP3K1 RHEB TP53 H2BC5 PPP2R2A PNRC1 FUBP1 CHUK GNA13 VHL FGF10 GRM3 RAD51D NEGR1 TBX3 LATS2 PTPN11 H3C10 RASA1 CDKN1B CTNNB1 PRKDC CDH1 MCL1 GATA3 RAC1 TMPRSS2 MST1R MYD88 CASP8 XPO1 CCNE1 MPL H3-5

Column: ADVS-12-e06565-s002.xlsx-Table_S10_520_gene_list-Unnamed_8
Genes (43): IL7R EP300 IRF2 EWSR1 PBRM1 ATR JAK3 SMARCD1 BCL10 PMS2 ABRAXAS1 BRCA2 SETD2 AKT3 RYBP H3C3 KDR FAT1 RPA1 KMT2A APCDD1 ERCC3 PIK3R3 DNMT3A SOX2 IGF1 LYN PALB2 AXL NR4A3 STK11 SRSF2 HSP90AA1 BCOR SLX4 PDPK1 NTRK2 HLA-A EPHB1 ARID2 FANCF PIK3CA EGFR

Column: ADVS-12-e06565-s002.xlsx-Table_S10_520_gene_list-Unnamed_9
Genes (43): H1-2 MST1 FLT3 NEB CTNNA1 TERT ZBTB2 RARA ROS1 FGFR2 LMO1 MLH3 CDC73 TSC1 CEBPA XIAP RAD51C RAB35 GATA2 GRIN2A TOP2A RET MYCN KRAS CARD11 MAX TAF1 CHEK2 CRKL DAXX PTK2 PPP2R1A H3-3B NKX2-1 VEGFC PRKCI MEF2B MAP2K4 CCND3 GNA11 CDKN1A FRS2 TMEM127

Column: ADVS-12-e06565-s002.xlsx-Table_S10_520_gene_list-Unnamed_10
Genes (43): PMS1 KLHL6 SLIT2 IFNGR1 AXIN2 EGFL7 ESR1 PDK1 APC SDHD IL10 BRAF ABL2 ATM FGF19 FAS EMSY H3-4 PAX5 NTRK1 JAK2 HSD3B1 INSR SRC NPM1 KDM6A FANCE LRP1B PAK5 SMARCB1 PIK3R2 ERCC2 BBC3 SOX17 EPHA7 PIK3C3 DNMT1 STAT5B BCL6 ARID1B TACC3 AKT2 RUNX1T1

Column: ADVS-12-e06565-s002.xlsx-Table_S10_520_gene_list-Unnamed_11
Genes (42): H3C7 QKI GATA1 CREBBP HGF PTEN CYLD GLI1 RNF43 MAP2K2 CTLA4 REL ZRSR2 RANBP2 LZTR1 CDKN2C FOXP1 MLH1 MED12 NFKBIA FGFR1 MSH6 VEGFB TOP1 YES1 CDK8 TIPARP MAPK3 PRKAR1A WT1 FLT1 CHEK1 TRRAP CALR H3-3A CCND2 NCOR1 PPM1D GREM1 RAD51B CD79B MYCL
